Paper: PMC7238575
Gene lists read by software from the paper's tables and supplementary files (Rummagene). Names were converted to human gene symbols, whatever the organism studied; row order is not kept.

Column: 13287_2020_Article_1682.nxml--Gene
Caption: level. The primer sequences, NCBI accession numbers, and amplicon sizes are listed in Table **1**  Primer sequences used for quantitative RT- PCRGAPDHAURKACCNA2CDKN3EF2Ap21p27p53VTN
Genes (6): AURKA, CCNA2, CDKN3, GAPDH, TCEAL1, VTN
